Paper: PMC7648398
Gene lists read by software from the paper's tables and supplementary files (Rummagene). Names were converted to human gene symbols, whatever the organism studied; row order is not kept.

Column: 12859_2020_3843_MOESM3_ESM.csv--nearest_ASD_risk_gene_ID; 12859_2020_3843_MOESM3_ESM.csv--ASD_gene_symbol
Caption: than other body tissues, and have been shown to be involved in neurodevelopment [6, **3**]  Additional file 3. ASD-associated candidate lncRNAs overlapping with the genomic loci of the known ASD risk genes
Genes (331): TAF4 KLC1 SLC9A9 EN2 BLTP2 SHANK2 PCDH9 CPEB4 DYRK1A KRAS KIF14 HRAS NINL CNTN4 ADCY3 EP400 ANK3 TAF1 MKKS ZNF804A SLC6A3 DENR MRTFB CNGB3 FBN1 CACNA1E PREX1 EPHB2 DRD2 PTPN11 YWHAE OTX1 COMT CCSER1 NTF3 RIMS3 PAX5 PYHIN1 CTNNA3 LAMB1 VASH1 DIPK2A AGAP1 P4HA2 SLITRK5 NSD2 IFNGR1 NTNG1 APP KCNJ2 KDM6B CHRNA4 NPAS2 TSC1 ATP10A ADSL RNF135 RAI1 GPC6 NR3C2 FEZF2 DSCAM NSMCE3 GABBR2 KDM5B CIB2 MARK1 SDC2 DISC1 ADNP INTS6 MEGF11 RPE65 ANKRD11 UBR5 POGZ CHD8 JADE2 PAH CEP41 ARHGEF10 GABRB1 TRPC6 CNTN6 NRXN1 AVPR1A MCPH1 ASXL3 MYO16 FEZF1 PARD3B CTNNB1 GALNT13 KCNJ10 TUBA1A CHD2 SETD2 BIRC6 APBB1 SCN5A HECW2 ACSL4 APH1A IFNG PLXNB1 RAPGEF4 SCN8A LRP1 CLASP1 LEO1 TOP1 P2RX5 PHF2 DAPP1 PCOLCE KHDRBS2 IGF2 ANXA1 GSN CPT2 ICA1 PTEN MDGA2 GAD1 CACNA2D3 RAB43 UPP2 ADORA2A NAA15 KDM4B CSDE1 SHANK1 AMT SLC35B1 NLGN4Y CNR1 ATP1B1 ADA PRKN SATB2 ZC3H4 NCKAP1 SEMA5A RGS7 IL6 JARID2 SYN2 MEF2C CHRNA7 SCN2A MBD5 MYT1L DEAF1 ANK2 RAB2A CUL7 OPHN1 PCDH10 LPL NTRK3 CASK MACROD2 TBL1XR1 ST8SIA2 NUDCD2 MCC NAV2 NRXN3 WDFY3 DIP2A GABRA4 CSNK1E PCDH19 NCOR1 PQBP1 MFRP TANC2 DNAH10 UBE3A NSD1 TCF7L2 IQGAP2 OCRL ARID1B GRIN2A TRIM33 AUTS2 SCARA3 NRP2 TERT ESRRB TBC1D5 HECTD4 GRIK2 NRG1 HSD11B1 HDLBP MED13L ASH1L EMSY CEP135 NTRK1 PHB1 FOXG1 DYNC1H1 HS3ST5 CNTNAP4 CNTN5 FOXP1 PAK2 AKAP9 SPARCL1 BCL11A GIGYF2 CHRNB2 KMT2E CACNB2 KCNMA1 UTP6 PHRF1 HEPACAM HLA-DRB1 CEP290 MYO5A HIVEP3 STXBP5 SBF1 SIX2 KIRREL3 ACTN4 LRRC14 SYN1 SLC27A4 SYNE1 CAPRIN1 MTHFR GABRA1 DHCR7 RPGRIP1L CACNA1C CDC42BPB PRICKLE2 GRIN1 BICDL1 PDCD1 ATP13A4 WAC NRXN2 ARNT2 TH LZTS2 LMX1B PRICKLE1 CHMP1A AGO1 DPP10 GLO1 PPP2R1B BRCA2 GALNT18 FABP5 SLC4A10 DPP3 HLA-A SOD1 ASAP2 DRD3 RBM27 TRIO LEP PTK7 SGSH LRRC1 UNC79 GOLM2 STK39 HMGN1 BRAF TERF2 DLGAP1 CDKN1B NIPBL MCM6 SLC1A1 TET2 TTLL3 CADM1 ADRB2 MTF1 AGAP2 BRSK2 GSTM1 KDM4C ZMYND11 RIMS1 ALDH5A1 SHANK3 DLX6 GAMT TSC2 SERPINE1 KMT2C SLC38A10 ETFB AGBL4 ADK ARHGEF6 USP45 LRP2 JUP GPHN CHD7 ALDH7A1 EFR3A NUAK1 ELP4 GRIA3 SETD5 AHI1 STAT1 FBXO33 ITGB3 SLC33A1 HDAC4 DMPK VIL1 CLTCL1 KDM3A EXT1 CSTF2T KMT5B

Column: 12859_2020_3843_MOESM3_ESM.csv--Co_expressed_genes_in_BrainSpan_dataset_with_PCC_0_95
Genes (106): HTR5A MANEAL ZCCHC24 SSRP1 ATP1A1 GRAMD2B FSTL5 DAB1 SLC4A2 FGF1 DDN MAL2 SUN2 MIF SIX5 SMAD1 CCDC180 HOATZ CTXN2 NUMA1 CADM3 FEZF1 SLCO4A1 KLHL1 SATB2 TMEM61 COBL DCHS1 ARHGEF25 DENND2B NEUROG2 KCNC2 BCAN RFPL1 MYCL LYZ MGAT2 MX1 ZNRF1 CHRM1 TTYH1 LMNTD2 ALKBH6 ITPR1 DAAM2 CAMK2G AAMDC NDUFS7 BACH2 PLEKHA2 CSNK2A3 BAALC TANGO2 SRARP VCAN PNPLA2 PNP ANXA7 IGF2 ABCB9 CAMTA2 LRP4 CFAP410 CHST6 ENHO STAT4 VIM NPAS2 AKT3 VPS37B GNG2 CDK2 COL4A2 ENG GRM5 SLAMF8 ZIC4 H1-10 SORBS3 RTN4RL2 CERS6 GPR146 TBC1D14 IQSEC3 LMOD1 AP1G2 YAP1 MTURN COCH TUBA1B NEURL1B HSPA12A PGAM2 KRTAP5-2 PRC1 NUDT22 KCNG1 CYP46A1 LHX2 AGAP2 PCSK6 KCNK4 DYRK2 KCNJ4 RASGRF1 RPL30
